Paper: PMC5392112
Gene lists read by software from the paper's tables and supplementary files (Rummagene). Names were converted to human gene symbols, whatever the organism studied; row order is not kept.

Column: v1.xml-Table_1-Gene
Genes (8): RPS6KA2, IL33R, CCL18, EVL, IL5RA, IL4, NDFIP2, STAT4
